Paper: PMC8315020
Source: Rummagene, which extracts columns of genes from supplementary tables. Genes are given as human symbols even where the study used another organism, and not in the table's order.

Column: ijbsv17p2461s3.xls-Table_S11-Table_S11_List_of_405_genes
Caption: Supplementary f table S11  Click here for additional data file
Genes (401): ABCB6, ABCG2, ABHD14B, ABR, ABRACL, ABRAXAS2, ACE, ACIN1, ACTA2, ACTR1A, ADAM10, ADAM9, ADAMTS13, AHCY, AIP, AKR7A3, ALB, ALDH9A1, AMBP, AMDHD1, ANKRD28, ANXA1, ANXA2, ANXA4, ANXA5, AP1B1, APOBEC3F, APPL1, ARF1, ARFGEF2, ARHGAP1, ASNS, ATP2B1, ATP5F1A, ATP6V1A, ATXN10, BAG6, BAIAP2L1, BCAM, BKGD, BMP1, BSG, BYSL, C4A, CA12, CACNA2D1, CAPZB, CCT2, CCT5, CCT6A, CD109, CD5L, CDC42, CDH5, CDKL2, CDKL3, CDKL5, CETN2, CFAP36, CHERP, CKB, CLCN7, CLIC5, CLIC6, CLU, CNN2, CNP, CNTN1, COL18A1, COL4A4, COL6A1, COPB1, COX7A2, CP, CPNE3, CPSF1, CREG1, CRIP2, CRNKL1, CTNNA1, CTSD, CTTN, CYB5R3, CYBRD1, DARS1, DCAF13, DCBLD2, DCD, DCTN5, DDX21, DHRS11, DHX15, DHX35, DLG1, DMKN, DNAJA4, DNM1L, DOCK1, DOCK10, DOCK5, DPM1, DPYSL2, DYNC1H1, DYNLRB1, ECM2, EDIL3, EEF1A1, EEF1B2, EEF1G, EFTUD2, EGFR, EHD2, EHD3, EIF2AK3, EIF2S3, EIF3A, EIF3L, EIF4EBP1, EIF5A, EPHA2, EPRS1, EXOC6, EXOSC3, EZR, F11R, F13B, F2, FAHD2B, FARSA, FAU, FERMT2, FGA, FGFR2, FKBP3, FLVCR1, GALT, GCNT3, GEMIN5, GFPT1, GGH, GGT1, GNAI1, GNAI3, GOLGA6L7, GPC1, GPRC5A, GRB2, GREM1, GSN, GSTM1, GSTZ1, HBA1, HDC, HGS, HLA-A, HLA-C, HLTF, HNRNPA1, HNRNPH1, HS3ST1, HSP90AA1, HSP90AB1, HSPA1A, HSPA1B, HSPH1, IARS1, ICOSLG, IFIT1, IFIT3, IGF2BP1, IGF2BP3, IGF2R, ITGA2, ITGA2B, ITGA3, ITGA5, ITGB5, JMJD6, KCNK18, KDELR2, KHSRP, KIF17, KIF1B, KIF1C, KIF3B, KIF3C, KIF9, KIFC3, KPNA6, KPNB1, KRT1, KRT10, KRT14, KRT6A, KRT8, LAMB1, LAMB2, LAMB3, LAMTOR3, LARS1, LDAH, LDHB, LGALS9, LGALS9B, LGALS9C, LIMS1, LRBA, LRP8, LRRC40, LSM2, LYPLAL1, MAP2K3, MCFD2, MDN1, MED12, MELTF, MEMO1, MET, MIPEP, MORN3, MOV10, MSN, MUC5B, MYL6, MYO15B, MYO1C, NAMPT, NDRG3, NIBAN1, NIFK, NIT1, NRG1, NT5E, NUCLEOLIN, NUDT21, NUP85, PACSIN2, PCBD1, PCOLCE2, PDE4DIP, PDIA6, PEG10, PFKFB3, PGAM1, PHLDA1, PHOSPHO1, PI4K2A, PKM, PKN3, PLAU, PLEC, PLSCR1, POSTN, PPIG, PPIH, PPP1CA, PPP1CC, PPP2CB, PPP2R5D, PPP4C, PRKAA2, PRKD1, PRKD2, PRKD3, PRPF8, PSAP, PSMB5, PSMC2, PSMC5, PSMC6, PSMD12, PSMD2, PSME4, PTGES2, PTPA, PTPRE, PTPRF, PTRH1, PYGL, RAB14, RAB19, RAB1A, RAB2A, RAB7A, RAC1, RAE1, RALB, RANBP2, RARS1, RCN3, RDX, RFC2, RHPN2, RIN3, RNF115, RNF130, RNF213, RPA2, RPL12, RPL3, RPL6, RPL7A, RPLP0, RPLP2, RPN2, RPS3, RPS3A, RPS8, RRM1, RUVBL1, RYR3, S100A1, SACK1H, SAP130, SBDS, SCAMP1, SDCBP, SDHA, SEMA3F, SERBP1, SF3B1, SH3GL1, SH3KBP1, SLC12A4, SLC26A2, SLC6A9, SLIT3, SNED1, SNRNP200, SNRNP70, SNRPC, SNX17, SPOCD1, SPP2, SPPL2A, SRC, SREK1, SRP72, STARD9, STAT5A, STIP1, STK36, STRAP, SULT1C2, SYNGR3, TARBP1, TBC1D17, TBK1, TCOF1, TDRD7, TF, TFRC, TGFB2, TGM2, TIA1, TIE1, TIPRL, TM9SF1, TMED9, TMEM248, TMEM50A, TNC, TNFRSF10D, TNPO1, TOM1, TOM1L2, TOP2A, TPP2, TRIP13, TRPM8, TSKU, TSLIG3B, TSPAN5, TUBB, TUBB3, UBE2E1, UBE2G2, UBR3, UBR4, UFD1, USO1, USP15, USP5, VARS1, VPS37B, VPS4A, VPS4B, WDR1, WDR75, WDR77, WDSUB1, XPO7, XRCC6, YBX1, YWHAB, ZC3HAV1, ZDHHC9, ZFAND2B, ZNF107, ZNF786, ZYX

Column: ijbsv17p2461s2.xlsx-Sheet1-Table_S10_List_of_44_genes
Caption: Supplementary f table S10  Click here for additional data file
Genes (43): ARID3A, BCAR1, C9orf78, CEP170, CHD7, CHLSN, CRLF3, DDI2, DNTTIP2, ESS2, FAM50B, GCFC2, GGA1, GNB1L, GNG5, HAUS5, HIRIP3, HPS6, INTS5, LARP4B, LGALSL, MAGED2, MAPKAPK2, MTR, NCAPH2, NCBP3, NECAP1, NFYA, NME3, NSMCE2, ORMDL2, PDCL, POLR1E, QNG1, RAC1, RIOK2, SGTB, SLC30A1, SLC7A5, SPTLC2, TIGAR, TOR1AIP2, ZC3HC1
